Paper: PMC11539660
Gene lists read by software from the paper's tables and supplementary files (Rummagene). Names were converted to human gene symbols, whatever the organism studied; row order is not kept.

Column: main.nxml-Table_2-ORFs
Genes (5): RAF1, BRAF, KRAS, NRAS, SOS1
